Paper: PMC8027316
Source: Rummagene, which extracts columns of genes from supplementary tables. Genes are given as human symbols even where the study used another organism, and not in the table's order.

Column: Table_5.XLSX-Sheet1-Predicted_target_genes
Caption: A total of 39 target genes were predicted for hsa-miR-185-5p in HUVECs (**Supplementary Table 5**)  Click here for additional data file
Genes (39): ABCG4, ALOX12, AQP3, AR, ARC, ATR, CAMK2D, CAMK4, CASP14, CDC42, CDK6, COL1A1, DNMT1, DUSP4, EPAS1, EPHB2, EZH2, HMGA1, IGF1R, IL10RA, MCM10, MYC, MZB1, NFATC3, NTRK3, PLAC8, RHOA, SCARB1, SIX1, SLC8A1, SLC9A1, SMAD7, SREBF1, SREBF2, STIM1, TG, TGFB1, TRIM29, VEGFA
